Paper: PMC7076757
Gene lists read by software from the paper's tables and supplementary files (Rummagene). Names were converted to human gene symbols, whatever the organism studied; row order is not kept.

Column: toxins-12-00113-s001.xlsx-S1-Table_S1_Results_of_the_RT-qPCR_of_pig_intestinal_explants_exposed_for_1_h_or_4_h_to_100_µM_ZEN
Caption: Click here for additional data file
Genes (42): SMAD7 MMP2 SMAD4 IL22 CXCL8 S100A10 SMAD1 TCF4 ANXA2 LEF1 MMP7 MCM3 S100A8 CTNNB1 FN1 DKK1 ZEB1 ZEB2 CDH2 SMAD3 LCN2 CD44 ITGA10 LRP5 IL18 IL17A SMAD2 CMKLR1 APC CTNNA1 CDH1 S100A12 VIM S100A4 LRP6 TCF3 DEFB1 MUC1 MMP9 OCLN ADIPOR2 LYZ

Column: toxins-12-00113-s001.xlsx-S2-Table_S2_List_of_primers_used_in_this_study
Caption: Click here for additional data file
Genes (54): S100A4 PPARA MMP2 S100A12 HPRT1 LRP5 ADIPOR2 IL18 LYZ CD44 ANXA2 CDH1 APC TCF3 CAP1 ITGB1 TNF ZEB1 IL22 ADIPOQ LEF1 ATP6AP2 MPP7 SNAI2 SMAD4 ITGA10 CXCL8 SMAD7 CDH2 SMAD1 DKK1 PPARG S100A10 OCLN CTNNA1 DEFB1 SNAI1 VIM LRP6 IL6 CTNNB1 MCM3 IL17A TBP CDH3 CMKLR1 SMAD2 S100A8 IFNG CCND1 ZEB2 SMAD3 MMP9 TCF4
